Source: Rummagene, which extracts columns of genes from supplementary tables. Genes are given as human symbols even where the study used another organism, and not in the table's order.

Genes (169): FH, IGFBP4, NANS, GP5, UBE2V2, PRDX6, EEF2, PSTPIP2, BPIFB1, FETUB, ITGB1, LRRC57, FARSB, MYLK4, FLOT1, ITGB3, UGP2, EEF1G, LAMTOR1, UBE2M, CSK, PRKACB, FERMT3, LBP, SLC2A3, RAB14, ACADL, PKDCC, GNAQ, RNH1, COL6A3, SLPI, DBNL, YARS1, TYMP, RAB8A, VAMP7, CAPN1, EEF1B2, GAMT, MGAT1, TMED8, PACSIN2, MYLK, APOB, ATP2A3, SNX12, UBE2F, ILF3, SNX2, CCT8, SMS, ADGRG6, ATM, NCR3LG1, RAB10, CD84, PLTP, NAMPT, ARF4, ALPL, MOB1A, NHLRC2, SULT1A3, CAPG, USP24, AP1B1, C4A, S100A9, PTP4A1, ENO1, PICALM, S100A8, IGF2BP2, TKFC, TWF2, CNN2, ASL, ERVMER34-1, CAP1, CCT2, PTPN6, ANXA7, SLC12A9, RAB8B, DIABLO, RASGRP2, FAM114A1, TLN2, LRP4, SARS1, SERPINA4, DNM1L, CEP162, LCP2, SHBG, PRG4, SYK, VDAC3, PDE5A, SCFD1, ACTR2, PCBP1, RDX, SNX3, AKR7A2, CETP, MPP1, ARPC3, PKM, PCDH7, ILK, CD14, ANTXR2, PAK2, ARHGAP17, PDLIM5, VPS13C, TIMM13, GM2A, CAMP, GP1BB, ARL6IP5, SNAPIN, OSBPL8, LTF, PARVB, UBE2D2, PSME1, TLNRD1, ARF5, ITGA2B, STXBP2, PDCD6IP, PGM1, SAR1A, ITGA2, POSTN, GLUD1, LIMD2, TGFB1I1, ARHGAP6, CFHR3, RAB27B, CALM1, NCKAP1, B4GALT1, BIN2, SCGB3A1, EIF4B, RSU1, BZW2, UBE2K, SEC31A, MINPP1, ERP44, TAOK3, APOC3, ITM2B, UBASH3A, TNNT1, PTBP2, LCP1, TLN1, RBPJ, SEC22B, HNRNPK, LRBA, RNF130
Column: Table_1.xlsx-Table_S8-Unnamed_2
Caption: potential biological functions. The dysregulated proteins mapped mainly onto 28 KEGG pathways (Figure 6; **Supplementary Table 10**)  Enrichment analysis of the differentially abundant proteins between ISR and non-ISR patients  Click here for additional data file

Paper: PMC8899613
